Paper: PMC11515977
Source: Rummagene, which extracts columns of genes from supplementary tables. Genes are given as human symbols even where the study used another organism, and not in the table's order.

Column: pone.0309749.s014.pdf-8-Genes
Genes (11): ADM2 ATF3 ATF6 BHLHA15 CHAC1 DDIT3 DNAJB9 FICD FKBP14 HERPUD1 SEC24D

Column: pone.0309749.s014.pdf-9-Genes
Genes (28): ARFGAP3 ARMCX3 ATF3 ATF6 CHAC1 CREB3L2 DDIT3 DNAJB9 EIF2AK3 ERO1B GABARAPL1 HERPUD1 HSP90B1 HSPA13 HSPA5 HYOU1 MANF NUCB2 PDIA4 PGM3 PNRC1 PPP1R15A SEC24D SEL1L SELENOK TMEM263 TMEM50B WIPI1

Column: pone.0309749.s014.pdf-10-ADM2
Genes (42): BHLHA15 BTN3A1 C7orf57 CCNP CDH15 CPEB3 CREBRF DNAJB5 DNAJC3 FAS FBXO16 FBXO32 FICD FJX1 FKBP14 GADD45A GLRX GRM8 IL6 KDM7A MAGEA11 MAP1B MXD1 NIBAN1 NR4A2 NR4A3 NUPR1 PER1 PIK3R5 PLA2G4C SESN2 SLC33A1 SYVN1 TMEM125 TRIM5 TRPV6 TSPYL2 TVP23C UNC5B YPEL2 ZNF165 ZNF804A
